Source: Rummagene, which extracts columns of genes from supplementary tables. Genes are given as human symbols even where the study used another organism, and not in the table's order.

Genes (25): VIRMA, PBX2, RBM15B, METTL3, NOTCH4, METTL16, GPSM3, HLA-DPB1, NUP205, FTO, ALKBH5, WTAP, HLA-DQB2, DLGAP1, CBLL1, HSD17B8, HLA-DPA1, RBM15, ZC3H13, RING1, ITPR3, PYGL, ERG, METTL14, SKIC2
Column: Table1.XLSX-Table_S1-Supplemental_table_1
Caption: Click here for additional data file

Paper: PMC9672369
